Paper: PMC5517040 (part 33 of 40)
Gene lists read by software from the paper's tables and supplementary files (Rummagene). Names were converted to human gene symbols, whatever the organism studied; row order is not kept.

Column: pcbi.1005633.s013.xlsx-Table_S11-Unnamed_456
Caption: influenza symptoms, as shown in Fig 3 and S2 Fig. There were 10 sDNBs (**S11 Table**)  sDNB and early-warning signals based on the other threshold.(XLSX)  Click here for additional data file
Genes (9): TMED1, TENT5A, SEC24D, CHST7, UBE2L6, FERMT1, CYB5R4, CYB561, SLK

Column: pcbi.1005633.s013.xlsx-Table_S11-Unnamed_457
Caption: influenza symptoms, as shown in Fig 3 and S2 Fig. There were 10 sDNBs (**S11 Table**)  sDNB and early-warning signals based on the other threshold.(XLSX)  Click here for additional data file
Genes (9): RAB8A, TLR5, GSTO1, STMN3, AKAP7, HSP90AA1, OAS1, PPM1A, SNRPD1

Column: pcbi.1005633.s013.xlsx-Table_S11-Unnamed_458
Caption: influenza symptoms, as shown in Fig 3 and S2 Fig. There were 10 sDNBs (**S11 Table**)  sDNB and early-warning signals based on the other threshold.(XLSX)  Click here for additional data file
Genes (9): CASP1, HLA-DMB, TRIM25, MAP3K7CL, ZNF132, IFITM1, CKS2, TAS2R8, KDELR3

Column: pcbi.1005633.s013.xlsx-Table_S11-Unnamed_459
Caption: influenza symptoms, as shown in Fig 3 and S2 Fig. There were 10 sDNBs (**S11 Table**)  sDNB and early-warning signals based on the other threshold.(XLSX)  Click here for additional data file
Genes (9): CNOT7, SPP1, CTSB, ANXA4, LY6E, RIPK2, RPP21, ING3, FCN1

Column: pcbi.1005633.s013.xlsx-Table_S11-Unnamed_460
Caption: influenza symptoms, as shown in Fig 3 and S2 Fig. There were 10 sDNBs (**S11 Table**)  sDNB and early-warning signals based on the other threshold.(XLSX)  Click here for additional data file
Genes (9): ELF4, GOSR2, PLEK2, CPQ, CTSV, ATG3, HIGD1A, MPPED2, CADM1

Column: pcbi.1005633.s013.xlsx-Table_S11-Unnamed_461
Caption: influenza symptoms, as shown in Fig 3 and S2 Fig. There were 10 sDNBs (**S11 Table**)  sDNB and early-warning signals based on the other threshold.(XLSX)  Click here for additional data file
Genes (9): FUT4, GLUD1, TUBA1C, PHF11, CPM, TMEM11, ANXA3, RBCK1, TXNDC5

Column: pcbi.1005633.s013.xlsx-Table_S11-Unnamed_462
Caption: influenza symptoms, as shown in Fig 3 and S2 Fig. There were 10 sDNBs (**S11 Table**)  sDNB and early-warning signals based on the other threshold.(XLSX)  Click here for additional data file
Genes (9): DHRS9, PEX2, MSH3, ISG20L2, TXN2, DUSP4, BATF, ARL15, GABARAP

Column: pcbi.1005633.s013.xlsx-Table_S11-Unnamed_463
Caption: influenza symptoms, as shown in Fig 3 and S2 Fig. There were 10 sDNBs (**S11 Table**)  sDNB and early-warning signals based on the other threshold.(XLSX)  Click here for additional data file
Genes (9): CHRNB1, TAPBPL, IL15RA, MRM2, POLD4, SERINC1, IGF2, CNTLN, MOB4

Column: pcbi.1005633.s013.xlsx-Table_S11-Unnamed_464
Caption: influenza symptoms, as shown in Fig 3 and S2 Fig. There were 10 sDNBs (**S11 Table**)  sDNB and early-warning signals based on the other threshold.(XLSX)  Click here for additional data file
Genes (9): OR10J1, NAGK, TPI1, LSM4, MIS18BP1, MEAF6, CAPZA1, GNL3L, BRCA2

Column: pcbi.1005633.s013.xlsx-Table_S11-Unnamed_465
Caption: influenza symptoms, as shown in Fig 3 and S2 Fig. There were 10 sDNBs (**S11 Table**)  sDNB and early-warning signals based on the other threshold.(XLSX)  Click here for additional data file
Genes (9): SLC39A14, YIPF1, SLFN12, ADAR, SERINC1, MYL6, SPTLC2, SECTM1, PIGK

Column: pcbi.1005633.s013.xlsx-Table_S11-Unnamed_466
Caption: influenza symptoms, as shown in Fig 3 and S2 Fig. There were 10 sDNBs (**S11 Table**)  sDNB and early-warning signals based on the other threshold.(XLSX)  Click here for additional data file
Genes (9): RASSF4, MSRB1, ARFIP1, SIRPB1, DOP1A, EMP2, DNAJC1, NAGK, DRAP1

Column: pcbi.1005633.s013.xlsx-Table_S11-Unnamed_467
Caption: influenza symptoms, as shown in Fig 3 and S2 Fig. There were 10 sDNBs (**S11 Table**)  sDNB and early-warning signals based on the other threshold.(XLSX)  Click here for additional data file
Genes (9): ERH, AZI2, PLEK, ATF5, TWIST1, TMEM223, SOD2, LTBP2, DCTN6

Column: pcbi.1005633.s013.xlsx-Table_S11-Unnamed_468
Caption: influenza symptoms, as shown in Fig 3 and S2 Fig. There were 10 sDNBs (**S11 Table**)  sDNB and early-warning signals based on the other threshold.(XLSX)  Click here for additional data file
Genes (9): MBNL1, RAB2A, OMP, STEAP4, TSC22D2, PRKCI, NDUFB3, CD164, MAD2L1BP

Column: pcbi.1005633.s013.xlsx-Table_S11-Unnamed_469
Caption: influenza symptoms, as shown in Fig 3 and S2 Fig. There were 10 sDNBs (**S11 Table**)  sDNB and early-warning signals based on the other threshold.(XLSX)  Click here for additional data file
Genes (9): ATF6, H4C1, SLC39A1, TCF7L2, BTN2A2, PJA2, TFAP2A, CLTA, ZNF267

Column: pcbi.1005633.s013.xlsx-Table_S11-Unnamed_470
Caption: influenza symptoms, as shown in Fig 3 and S2 Fig. There were 10 sDNBs (**S11 Table**)  sDNB and early-warning signals based on the other threshold.(XLSX)  Click here for additional data file
Genes (9): PCNP, RAD21, GEMIN6, TSC22D2, FKBP2, TMEM62, OSTF1, ANGPT4, ARPC1A

Column: pcbi.1005633.s013.xlsx-Table_S11-Unnamed_471
Caption: influenza symptoms, as shown in Fig 3 and S2 Fig. There were 10 sDNBs (**S11 Table**)  sDNB and early-warning signals based on the other threshold.(XLSX)  Click here for additional data file
Genes (9): SP100, RABEP1, FSTL1, NGB, C1GALT1C1, VLDLR, CYB5R4, DESI1, WFDC1

Column: pcbi.1005633.s013.xlsx-Table_S11-Unnamed_472
Caption: influenza symptoms, as shown in Fig 3 and S2 Fig. There were 10 sDNBs (**S11 Table**)  sDNB and early-warning signals based on the other threshold.(XLSX)  Click here for additional data file
Genes (9): IL6ST, NPM1, GPX1, BATF, DDX3X, RMND5B, ZC3HAV1, C1QB, CALM2

Column: pcbi.1005633.s013.xlsx-Table_S11-Unnamed_473
Caption: influenza symptoms, as shown in Fig 3 and S2 Fig. There were 10 sDNBs (**S11 Table**)  sDNB and early-warning signals based on the other threshold.(XLSX)  Click here for additional data file
Genes (9): ARPC1A, EPCAM, FAM174C, LGALS9, UGT2B4, MTMR11, OAS3, DAG1, HPSE

Column: pcbi.1005633.s013.xlsx-Table_S11-Unnamed_474
Caption: influenza symptoms, as shown in Fig 3 and S2 Fig. There were 10 sDNBs (**S11 Table**)  sDNB and early-warning signals based on the other threshold.(XLSX)  Click here for additional data file
Genes (9): GBP2, CCR1, SDF2, CDKN3, SLC25A28, CD59, NXT2, ACBD3, MSH3

Column: pcbi.1005633.s013.xlsx-Table_S11-Unnamed_475
Caption: influenza symptoms, as shown in Fig 3 and S2 Fig. There were 10 sDNBs (**S11 Table**)  sDNB and early-warning signals based on the other threshold.(XLSX)  Click here for additional data file
Genes (9): CRYAB, VPS9D1, TUBA1B, FKBP15, FHL5, RSAD2, FLI1, LAP3, SOBP

Column: pcbi.1005633.s013.xlsx-Table_S11-Unnamed_476
Caption: influenza symptoms, as shown in Fig 3 and S2 Fig. There were 10 sDNBs (**S11 Table**)  sDNB and early-warning signals based on the other threshold.(XLSX)  Click here for additional data file
Genes (9): SMARCD3, RHAG, SNX13, CSNK1E, HPSE, KLK6, QRSL1, PLGRKT, COPS2

Column: pcbi.1005633.s013.xlsx-Table_S11-Unnamed_477
Caption: influenza symptoms, as shown in Fig 3 and S2 Fig. There were 10 sDNBs (**S11 Table**)  sDNB and early-warning signals based on the other threshold.(XLSX)  Click here for additional data file
Genes (9): PFDN2, LARP7, DAP, TNFAIP3, APOBEC3G, ACSL3, WSB2, HSPA1B, PTP4A1

Column: pcbi.1005633.s013.xlsx-Table_S11-Unnamed_478
Caption: influenza symptoms, as shown in Fig 3 and S2 Fig. There were 10 sDNBs (**S11 Table**)  sDNB and early-warning signals based on the other threshold.(XLSX)  Click here for additional data file
Genes (9): ZNF35, THEM6, UFM1, MAD2L1BP, THOC5, SERPINB1, RHBDF1, CFLAR, RSAD2

Column: pcbi.1005633.s013.xlsx-Table_S11-Unnamed_479
Caption: influenza symptoms, as shown in Fig 3 and S2 Fig. There were 10 sDNBs (**S11 Table**)  sDNB and early-warning signals based on the other threshold.(XLSX)  Click here for additional data file
Genes (9): PLEKHF2, NUP62, ITGB6, S100A8, EGR2, CCRL2, UNC93B1, PIN4, CXCL10

Column: pcbi.1005633.s013.xlsx-Table_S11-Unnamed_480
Caption: influenza symptoms, as shown in Fig 3 and S2 Fig. There were 10 sDNBs (**S11 Table**)  sDNB and early-warning signals based on the other threshold.(XLSX)  Click here for additional data file
Genes (9): PPCDC, POMGNT1, PLOD3, PANK2, RAB8B, UNC93B1, PLAC8, MILR1, TMBIM4

Column: pcbi.1005633.s013.xlsx-Table_S11-Unnamed_481
Caption: influenza symptoms, as shown in Fig 3 and S2 Fig. There were 10 sDNBs (**S11 Table**)  sDNB and early-warning signals based on the other threshold.(XLSX)  Click here for additional data file
Genes (9): EFEMP1, HLA-DRB1, ARHGEF10L, IMPA1, ACBD3, TRAM1, PRR13, NFKBIE, ZNF200

Column: pcbi.1005633.s013.xlsx-Table_S11-Unnamed_482
Caption: influenza symptoms, as shown in Fig 3 and S2 Fig. There were 10 sDNBs (**S11 Table**)  sDNB and early-warning signals based on the other threshold.(XLSX)  Click here for additional data file
Genes (9): PTPRF, NPY5R, KCTD14, ZNF562, ABCA1, SOCS3, PICALM, LMO4, BST1

Column: pcbi.1005633.s013.xlsx-Table_S11-Unnamed_483
Caption: influenza symptoms, as shown in Fig 3 and S2 Fig. There were 10 sDNBs (**S11 Table**)  sDNB and early-warning signals based on the other threshold.(XLSX)  Click here for additional data file
Genes (9): TMX1, MYLIP, STK3, STOM, ACTR6, FPGT, PANK3, BNIP3, CCR1

Column: pcbi.1005633.s013.xlsx-Table_S11-Unnamed_484
Caption: influenza symptoms, as shown in Fig 3 and S2 Fig. There were 10 sDNBs (**S11 Table**)  sDNB and early-warning signals based on the other threshold.(XLSX)  Click here for additional data file
Genes (9): GLRX, TRIM26, RSL24D1, FXYD6, RBCK1, SIPA1L1, ACAT1, MAP3K2, TMED2

Column: pcbi.1005633.s013.xlsx-Table_S11-Unnamed_485
Caption: influenza symptoms, as shown in Fig 3 and S2 Fig. There were 10 sDNBs (**S11 Table**)  sDNB and early-warning signals based on the other threshold.(XLSX)  Click here for additional data file
Genes (8): PLEKHO1, TLR7, UGCG, GPRC5B, LGALS3BP, GFUS, NT5C2, NME6

Column: pcbi.1005633.s013.xlsx-Table_S11-Unnamed_486
Caption: influenza symptoms, as shown in Fig 3 and S2 Fig. There were 10 sDNBs (**S11 Table**)  sDNB and early-warning signals based on the other threshold.(XLSX)  Click here for additional data file
Genes (9): H3C3, RAB11FIP1, MRPL24, SLK, TMX1, PLP1, CALML4, JPT1, CDC27

Column: pcbi.1005633.s013.xlsx-Table_S11-Unnamed_487
Caption: influenza symptoms, as shown in Fig 3 and S2 Fig. There were 10 sDNBs (**S11 Table**)  sDNB and early-warning signals based on the other threshold.(XLSX)  Click here for additional data file
Genes (9): SNAI1, KARS1, CEPT1, POLB, TNFRSF17, CD300A, PPCDC, GAPDH, FOXN2

Column: pcbi.1005633.s013.xlsx-Table_S11-Unnamed_488
Caption: influenza symptoms, as shown in Fig 3 and S2 Fig. There were 10 sDNBs (**S11 Table**)  sDNB and early-warning signals based on the other threshold.(XLSX)  Click here for additional data file
Genes (9): RBCK1, HSPH1, HDGF, CD36, RP2, GPR31, LGALS8, RPL39L, TRMT112

Column: pcbi.1005633.s013.xlsx-Table_S11-Unnamed_489
Caption: influenza symptoms, as shown in Fig 3 and S2 Fig. There were 10 sDNBs (**S11 Table**)  sDNB and early-warning signals based on the other threshold.(XLSX)  Click here for additional data file
Genes (9): PLEKHB2, FCN1, CKLF, PPP2R3C, LOXL1, KARS1, ARPC1A, FEM1C, PANK2

Column: pcbi.1005633.s013.xlsx-Table_S11-Unnamed_490
Caption: influenza symptoms, as shown in Fig 3 and S2 Fig. There were 10 sDNBs (**S11 Table**)  sDNB and early-warning signals based on the other threshold.(XLSX)  Click here for additional data file
Genes (8): ICAM1, MIA3, LRRK1, GBP2, C21orf91, DNAJC13, HSPA2, GNG7

Column: pcbi.1005633.s013.xlsx-Table_S11-Unnamed_491
Caption: influenza symptoms, as shown in Fig 3 and S2 Fig. There were 10 sDNBs (**S11 Table**)  sDNB and early-warning signals based on the other threshold.(XLSX)  Click here for additional data file
Genes (9): MUC1, KLK7, STEAP3, CHIC2, RWDD1, USP15, MPDU1, AKAP11, CLEC1A

Column: pcbi.1005633.s013.xlsx-Table_S11-Unnamed_492
Caption: influenza symptoms, as shown in Fig 3 and S2 Fig. There were 10 sDNBs (**S11 Table**)  sDNB and early-warning signals based on the other threshold.(XLSX)  Click here for additional data file
Genes (9): CDC50A, NLGN1, APOL3, S100G, MAGEA10, R3HCC1L, HLA-DQB1, HLA-DRA, PLPBP

Column: pcbi.1005633.s013.xlsx-Table_S11-Unnamed_493
Caption: influenza symptoms, as shown in Fig 3 and S2 Fig. There were 10 sDNBs (**S11 Table**)  sDNB and early-warning signals based on the other threshold.(XLSX)  Click here for additional data file
Genes (9): PRPF18, KCNJ2, PRDX4, SLC17A5, RB1, CXCL9, DBR1, ODR4, SMAD1

Column: pcbi.1005633.s013.xlsx-Table_S11-Unnamed_494
Caption: influenza symptoms, as shown in Fig 3 and S2 Fig. There were 10 sDNBs (**S11 Table**)  sDNB and early-warning signals based on the other threshold.(XLSX)  Click here for additional data file
Genes (9): ADAR, ELMO2, LILRB1, PRDX1, UBA3, GPR65, KIF2C, PSME1, SLC25A10

Column: pcbi.1005633.s013.xlsx-Table_S11-Unnamed_495
Caption: influenza symptoms, as shown in Fig 3 and S2 Fig. There were 10 sDNBs (**S11 Table**)  sDNB and early-warning signals based on the other threshold.(XLSX)  Click here for additional data file
Genes (9): MT4, NR4A3, ECHDC1, PKN2, SLC25A28, SQOR, PRKAG1, CDKN1C, TMEM258

Column: pcbi.1005633.s013.xlsx-Table_S11-Unnamed_496
Caption: influenza symptoms, as shown in Fig 3 and S2 Fig. There were 10 sDNBs (**S11 Table**)  sDNB and early-warning signals based on the other threshold.(XLSX)  Click here for additional data file
Genes (8): FOXF2, RBM8A, GALC, DPYS, MYDGF, CPEB3, GNAT2, PGAP1

Column: pcbi.1005633.s013.xlsx-Table_S11-Unnamed_497
Caption: influenza symptoms, as shown in Fig 3 and S2 Fig. There were 10 sDNBs (**S11 Table**)  sDNB and early-warning signals based on the other threshold.(XLSX)  Click here for additional data file
Genes (9): NDUFA9, MAPK8, ARAP2, P2RX7, MOB1A, SLC25A21, SLC41A3, CDK17, ESF1

Column: pcbi.1005633.s013.xlsx-Table_S11-Unnamed_498
Caption: influenza symptoms, as shown in Fig 3 and S2 Fig. There were 10 sDNBs (**S11 Table**)  sDNB and early-warning signals based on the other threshold.(XLSX)  Click here for additional data file
Genes (9): AP1S2, KXD1, ARRB1, UBE2J1, GLRX3, GPR65, EXO1, FAM8A1, IPO4

Column: pcbi.1005633.s013.xlsx-Table_S11-Unnamed_499
Caption: influenza symptoms, as shown in Fig 3 and S2 Fig. There were 10 sDNBs (**S11 Table**)  sDNB and early-warning signals based on the other threshold.(XLSX)  Click here for additional data file
Genes (9): ACSL4, HIVEP1, CA1, COL13A1, EEF1D, FFAR2, SZRD1, DARS1, GTPBP1

Column: pcbi.1005633.s013.xlsx-Table_S11-Unnamed_500
Caption: influenza symptoms, as shown in Fig 3 and S2 Fig. There were 10 sDNBs (**S11 Table**)  sDNB and early-warning signals based on the other threshold.(XLSX)  Click here for additional data file
Genes (9): RSL1D1, PRRG4, MLF1, UEVLD, FGR, ALDH1A1, EXT1, ATP5MJ, CNTN2

Column: pcbi.1005633.s013.xlsx-Table_S11-Unnamed_501
Caption: influenza symptoms, as shown in Fig 3 and S2 Fig. There were 10 sDNBs (**S11 Table**)  sDNB and early-warning signals based on the other threshold.(XLSX)  Click here for additional data file
Genes (9): LSM6, IGFLR1, SPATS2L, GTPBP1, CLIP4, UIMC1, PDXK, GTF2H5, CPM

Column: pcbi.1005633.s013.xlsx-Table_S11-Unnamed_502
Caption: influenza symptoms, as shown in Fig 3 and S2 Fig. There were 10 sDNBs (**S11 Table**)  sDNB and early-warning signals based on the other threshold.(XLSX)  Click here for additional data file
Genes (9): IFNAR1, MST1, SRGN, CD164, S100A12, APOBEC3G, FAM234B, MPC2, ERBB3

Column: pcbi.1005633.s013.xlsx-Table_S11-Unnamed_503
Caption: influenza symptoms, as shown in Fig 3 and S2 Fig. There were 10 sDNBs (**S11 Table**)  sDNB and early-warning signals based on the other threshold.(XLSX)  Click here for additional data file
Genes (9): SDF2L1, PHLDA2, DOCK4, TMSB10, COLEC12, MT2A, FOLR2, TNIP2, ORM1

Column: pcbi.1005633.s013.xlsx-Table_S11-Unnamed_504
Caption: influenza symptoms, as shown in Fig 3 and S2 Fig. There were 10 sDNBs (**S11 Table**)  sDNB and early-warning signals based on the other threshold.(XLSX)  Click here for additional data file
Genes (9): MIS18BP1, ZNF24, MSRB1, H2BC14, RASGRP3, HNRNPH2, HMBS, CCL2, CD86

Column: pcbi.1005633.s013.xlsx-Table_S11-Unnamed_505
Caption: influenza symptoms, as shown in Fig 3 and S2 Fig. There were 10 sDNBs (**S11 Table**)  sDNB and early-warning signals based on the other threshold.(XLSX)  Click here for additional data file
Genes (9): FAM8A1, FOXL2, PLAGL2, LRCH1, CEPT1, CEP170, HTATSF1, NET1, LAT2

Column: pcbi.1005633.s013.xlsx-Table_S11-Unnamed_506
Caption: influenza symptoms, as shown in Fig 3 and S2 Fig. There were 10 sDNBs (**S11 Table**)  sDNB and early-warning signals based on the other threshold.(XLSX)  Click here for additional data file
Genes (9): BFAR, APOBEC3A, ERLIN1, MLX, MAD2L1, SSB, SRPK1, POLB, CD40

Column: pcbi.1005633.s013.xlsx-Table_S11-Unnamed_507
Caption: influenza symptoms, as shown in Fig 3 and S2 Fig. There were 10 sDNBs (**S11 Table**)  sDNB and early-warning signals based on the other threshold.(XLSX)  Click here for additional data file
Genes (9): SLC31A2, R3HDM2, ALDH7A1, PPP2R3C, SH3GLB1, CKAP4, IL15RA, CHMP3, RNF146

Column: pcbi.1005633.s013.xlsx-Table_S11-Unnamed_508
Caption: influenza symptoms, as shown in Fig 3 and S2 Fig. There were 10 sDNBs (**S11 Table**)  sDNB and early-warning signals based on the other threshold.(XLSX)  Click here for additional data file
Genes (9): CUEDC1, MTCH2, YIPF1, UBA7, PI3, RNF31, PLEKHB2, RAP1GAP, ARPC2

Column: pcbi.1005633.s013.xlsx-Table_S11-Unnamed_509
Caption: influenza symptoms, as shown in Fig 3 and S2 Fig. There were 10 sDNBs (**S11 Table**)  sDNB and early-warning signals based on the other threshold.(XLSX)  Click here for additional data file
Genes (9): GEM, IDH3A, NMI, ICAM4, H3C7, SELENOP, MTMR11, RNF144A, MPG

Column: pcbi.1005633.s013.xlsx-Table_S11-Unnamed_510
Caption: influenza symptoms, as shown in Fig 3 and S2 Fig. There were 10 sDNBs (**S11 Table**)  sDNB and early-warning signals based on the other threshold.(XLSX)  Click here for additional data file
Genes (9): CCR1, UGCG, ZNF410, TMOD2, DLG2, FGL2, GTSE1, MT4, BCL2L13

Column: pcbi.1005633.s013.xlsx-Table_S11-Unnamed_511
Caption: influenza symptoms, as shown in Fig 3 and S2 Fig. There were 10 sDNBs (**S11 Table**)  sDNB and early-warning signals based on the other threshold.(XLSX)  Click here for additional data file
Genes (9): RSL1D1, FCGR2B, CYBC1, MRPL35, FLVCR2, GNAT2, EREG, MRPS33, IFI44

Column: pcbi.1005633.s013.xlsx-Table_S11-Unnamed_512
Caption: influenza symptoms, as shown in Fig 3 and S2 Fig. There were 10 sDNBs (**S11 Table**)  sDNB and early-warning signals based on the other threshold.(XLSX)  Click here for additional data file
Genes (9): CLCN4, ARHGAP29, APOL2, HESX1, TCF4, ANKRD26, MRM2, BEST1, GLTP

Column: pcbi.1005633.s013.xlsx-Table_S11-Unnamed_513
Caption: influenza symptoms, as shown in Fig 3 and S2 Fig. There were 10 sDNBs (**S11 Table**)  sDNB and early-warning signals based on the other threshold.(XLSX)  Click here for additional data file
Genes (9): LIMS2, A1CF, BTN2A2, SLC1A5, IFI30, CARS2, LGALS8, SCAMP1, CDC20

Column: pcbi.1005633.s013.xlsx-Table_S11-Unnamed_514
Caption: influenza symptoms, as shown in Fig 3 and S2 Fig. There were 10 sDNBs (**S11 Table**)  sDNB and early-warning signals based on the other threshold.(XLSX)  Click here for additional data file
Genes (9): MIA3, AP3B1, ARHGEF10, SNX2, DPYD, ABHD10, PRDM1, ST8SIA4, ABCA4

Column: pcbi.1005633.s013.xlsx-Table_S11-Unnamed_515
Caption: influenza symptoms, as shown in Fig 3 and S2 Fig. There were 10 sDNBs (**S11 Table**)  sDNB and early-warning signals based on the other threshold.(XLSX)  Click here for additional data file
Genes (9): DDX3Y, RNASEL, SMG1, SPTLC2, ZNHIT1, SERTAD3, UCHL1, LGALS8, MANF

Column: pcbi.1005633.s013.xlsx-Table_S11-Unnamed_516
Caption: influenza symptoms, as shown in Fig 3 and S2 Fig. There were 10 sDNBs (**S11 Table**)  sDNB and early-warning signals based on the other threshold.(XLSX)  Click here for additional data file
Genes (9): ATP6V1G1, LTA4H, KPNB1, BDNF, ZNF267, RIGI, CENPA, OSBPL8, STX18

Column: pcbi.1005633.s013.xlsx-Table_S11-Unnamed_517
Caption: influenza symptoms, as shown in Fig 3 and S2 Fig. There were 10 sDNBs (**S11 Table**)  sDNB and early-warning signals based on the other threshold.(XLSX)  Click here for additional data file
Genes (9): MRPL3, FUT4, TTI1, CMA1, TCF4, CAPZA2, COX6B1, TBCC, TMBIM6

Column: pcbi.1005633.s013.xlsx-Table_S11-Unnamed_518
Caption: influenza symptoms, as shown in Fig 3 and S2 Fig. There were 10 sDNBs (**S11 Table**)  sDNB and early-warning signals based on the other threshold.(XLSX)  Click here for additional data file
Genes (9): FKBP4, COL4A4, OSGEP, SOX2, C21orf91, MAGEC2, HYPK, N4BP1, TGM1

Column: pcbi.1005633.s013.xlsx-Table_S11-Unnamed_519
Caption: influenza symptoms, as shown in Fig 3 and S2 Fig. There were 10 sDNBs (**S11 Table**)  sDNB and early-warning signals based on the other threshold.(XLSX)  Click here for additional data file
Genes (9): UGT2B4, KPNB1, NOTCH4, PGPEP1, RBM23, CD86, DNAJB4, ATF3, AKR1A1

Column: pcbi.1005633.s013.xlsx-Table_S11-Unnamed_520
Caption: influenza symptoms, as shown in Fig 3 and S2 Fig. There were 10 sDNBs (**S11 Table**)  sDNB and early-warning signals based on the other threshold.(XLSX)  Click here for additional data file
Genes (9): RNF114, RNASE3, NEIL3, GPX2, PGGT1B, FOXL2, PGS1, TNFRSF14, HNRNPH2

Column: pcbi.1005633.s013.xlsx-Table_S11-Unnamed_521
Caption: influenza symptoms, as shown in Fig 3 and S2 Fig. There were 10 sDNBs (**S11 Table**)  sDNB and early-warning signals based on the other threshold.(XLSX)  Click here for additional data file
Genes (9): STOML2, ELP3, SCG2, IMPA1, SLC66A2, TFAP2A, UBE2B, AP1S1, MVB12B

Column: pcbi.1005633.s013.xlsx-Table_S11-Unnamed_522
Caption: influenza symptoms, as shown in Fig 3 and S2 Fig. There were 10 sDNBs (**S11 Table**)  sDNB and early-warning signals based on the other threshold.(XLSX)  Click here for additional data file
Genes (9): ACOT9, CD3D, BTN2A2, SNX10, CENPE, PANK2, IFNA21, DUSP6, HNRNPL

Column: pcbi.1005633.s013.xlsx-Table_S11-Unnamed_523
Caption: influenza symptoms, as shown in Fig 3 and S2 Fig. There were 10 sDNBs (**S11 Table**)  sDNB and early-warning signals based on the other threshold.(XLSX)  Click here for additional data file
Genes (9): SOX5, LMO2, NDUFB3, TGFBI, SNRPD3, GLRX, MYH6, IRAK4, MAX

Column: pcbi.1005633.s013.xlsx-Table_S11-Unnamed_524
Caption: influenza symptoms, as shown in Fig 3 and S2 Fig. There were 10 sDNBs (**S11 Table**)  sDNB and early-warning signals based on the other threshold.(XLSX)  Click here for additional data file
Genes (9): AXL, NDUFB6, MAP3K7CL, HIPK3, TSC22D2, GLIPR1, COX5B, BAZ1A, MRPS12

Column: pcbi.1005633.s013.xlsx-Table_S11-Unnamed_525
Caption: influenza symptoms, as shown in Fig 3 and S2 Fig. There were 10 sDNBs (**S11 Table**)  sDNB and early-warning signals based on the other threshold.(XLSX)  Click here for additional data file
Genes (9): CUL1, CEMIP2, GLDC, CDKN2C, COX5B, ADRB2, TMEM123, RAB27A, TRIM2

Column: pcbi.1005633.s013.xlsx-Table_S11-Unnamed_526
Caption: influenza symptoms, as shown in Fig 3 and S2 Fig. There were 10 sDNBs (**S11 Table**)  sDNB and early-warning signals based on the other threshold.(XLSX)  Click here for additional data file
Genes (9): RNASE2, NOD1, DNAJC1, GH2, HEPH, IFRD2, FN1, CCN5, TRIM22

Column: pcbi.1005633.s013.xlsx-Table_S11-Unnamed_527
Caption: influenza symptoms, as shown in Fig 3 and S2 Fig. There were 10 sDNBs (**S11 Table**)  sDNB and early-warning signals based on the other threshold.(XLSX)  Click here for additional data file
Genes (9): PTGFR, DMAC2L, TMEM165, SOBP, IFNGR2, CFI, UBXN4, LRRTM4, PPP1R12A

Column: pcbi.1005633.s013.xlsx-Table_S11-Unnamed_528
Caption: influenza symptoms, as shown in Fig 3 and S2 Fig. There were 10 sDNBs (**S11 Table**)  sDNB and early-warning signals based on the other threshold.(XLSX)  Click here for additional data file
Genes (9): SLC31A2, FUT9, ATP6V1B2, SLC39A9, PDK1, CLIC4, MTCH2, RNFT1, YIPF5

Column: pcbi.1005633.s013.xlsx-Table_S11-Unnamed_529
Caption: influenza symptoms, as shown in Fig 3 and S2 Fig. There were 10 sDNBs (**S11 Table**)  sDNB and early-warning signals based on the other threshold.(XLSX)  Click here for additional data file
Genes (9): TMEM50B, AKAP7, RFC2, H3C4, RBM39, SLC35F6, NT5E, CD55, PKIG

Column: pcbi.1005633.s013.xlsx-Table_S11-Unnamed_530
Caption: influenza symptoms, as shown in Fig 3 and S2 Fig. There were 10 sDNBs (**S11 Table**)  sDNB and early-warning signals based on the other threshold.(XLSX)  Click here for additional data file
Genes (9): TRIM23, ST3GAL5, CYBC1, OXR1, MIA3, TNFSF15, NRAS, NOL3, GADD45B

Column: pcbi.1005633.s013.xlsx-Table_S11-Unnamed_531
Caption: influenza symptoms, as shown in Fig 3 and S2 Fig. There were 10 sDNBs (**S11 Table**)  sDNB and early-warning signals based on the other threshold.(XLSX)  Click here for additional data file
Genes (9): S100A9, DCAF10, ABTB2, AP3S2, NDUFB6, ZNF654, NSD2, ZFP30, CHIT1

Column: pcbi.1005633.s013.xlsx-Table_S11-Unnamed_532
Caption: influenza symptoms, as shown in Fig 3 and S2 Fig. There were 10 sDNBs (**S11 Table**)  sDNB and early-warning signals based on the other threshold.(XLSX)  Click here for additional data file
Genes (9): DUT, WIPI1, ZNF749, ERBB3, ZNF706, SERF2, APOBEC3F, PCBD1, POPDC3

Column: pcbi.1005633.s013.xlsx-Table_S11-Unnamed_533
Caption: influenza symptoms, as shown in Fig 3 and S2 Fig. There were 10 sDNBs (**S11 Table**)  sDNB and early-warning signals based on the other threshold.(XLSX)  Click here for additional data file
Genes (9): MID1, HLA-C, PSMA4, DDX3X, CYFIP1, ENSA, THOC5, NSL1, P3H4

Column: pcbi.1005633.s013.xlsx-Table_S11-Unnamed_534
Caption: influenza symptoms, as shown in Fig 3 and S2 Fig. There were 10 sDNBs (**S11 Table**)  sDNB and early-warning signals based on the other threshold.(XLSX)  Click here for additional data file
Genes (9): UGCG, UBE2D1, LMTK2, NRCAM, VPS9D1, TIMELESS, EDEM2, KCNJ2, HSPA8

Column: pcbi.1005633.s013.xlsx-Table_S11-Unnamed_535
Caption: influenza symptoms, as shown in Fig 3 and S2 Fig. There were 10 sDNBs (**S11 Table**)  sDNB and early-warning signals based on the other threshold.(XLSX)  Click here for additional data file
Genes (9): TUFT1, PNMA2, KCNMB1, ARFIP1, VNN2, MKRN1, CEMIP2, DPYD, AURKAIP1

Column: pcbi.1005633.s013.xlsx-Table_S11-Unnamed_536
Caption: influenza symptoms, as shown in Fig 3 and S2 Fig. There were 10 sDNBs (**S11 Table**)  sDNB and early-warning signals based on the other threshold.(XLSX)  Click here for additional data file
Genes (9): ANXA3, CASP7, CD59, STK16, UQCRB, HOXA5, RAP2A, H3C2, CUL1

Column: pcbi.1005633.s013.xlsx-Table_S11-Unnamed_537
Caption: influenza symptoms, as shown in Fig 3 and S2 Fig. There were 10 sDNBs (**S11 Table**)  sDNB and early-warning signals based on the other threshold.(XLSX)  Click here for additional data file
Genes (9): PJA2, CHIT1, LGI1, CENPM, APOL2, ANXA3, PFDN6, EMC6, MLX

Column: pcbi.1005633.s013.xlsx-Table_S11-Unnamed_538
Caption: influenza symptoms, as shown in Fig 3 and S2 Fig. There were 10 sDNBs (**S11 Table**)  sDNB and early-warning signals based on the other threshold.(XLSX)  Click here for additional data file
Genes (9): ELF1, SNX10, HLF, SLFN12, NOD1, ERP29, TIPRL, TLR4, LPIN2

Column: pcbi.1005633.s013.xlsx-Table_S11-Unnamed_539
Caption: influenza symptoms, as shown in Fig 3 and S2 Fig. There were 10 sDNBs (**S11 Table**)  sDNB and early-warning signals based on the other threshold.(XLSX)  Click here for additional data file
Genes (9): GSDMD, TUBB4B, ENTPD1, MORC3, LAMTOR2, CCNJ, CYB5R4, PDK3, SH3TC1

Column: pcbi.1005633.s013.xlsx-Table_S11-Unnamed_540
Caption: influenza symptoms, as shown in Fig 3 and S2 Fig. There were 10 sDNBs (**S11 Table**)  sDNB and early-warning signals based on the other threshold.(XLSX)  Click here for additional data file
Genes (9): LYN, PSMB10, SERPINB5, CFLAR, BIN3, SLFN12, BATF, RAB8B, ROM1

Column: pcbi.1005633.s013.xlsx-Table_S11-Unnamed_541
Caption: influenza symptoms, as shown in Fig 3 and S2 Fig. There were 10 sDNBs (**S11 Table**)  sDNB and early-warning signals based on the other threshold.(XLSX)  Click here for additional data file
Genes (8): IL15RA, EIF6, SPHK1, LIN28A, H2BC3, AURKAIP1, CTNNAL1, SNX2

Column: pcbi.1005633.s013.xlsx-Table_S11-Unnamed_542
Caption: influenza symptoms, as shown in Fig 3 and S2 Fig. There were 10 sDNBs (**S11 Table**)  sDNB and early-warning signals based on the other threshold.(XLSX)  Click here for additional data file
Genes (9): UBQLN3, GPR20, IGSF6, PTP4A1, COL4A1, NDUFC1, CD2AP, MID1, ANKRD12

Column: pcbi.1005633.s013.xlsx-Table_S11-Unnamed_543
Caption: influenza symptoms, as shown in Fig 3 and S2 Fig. There were 10 sDNBs (**S11 Table**)  sDNB and early-warning signals based on the other threshold.(XLSX)  Click here for additional data file
Genes (9): YIPF1, RER1, CASP7, LARP4B, ZNF24, VCPIP1, CLDN10, WSB1, TMED7
